Gene lists read by software from the paper's tables and supplementary files (Rummagene). Names were converted to human gene symbols, whatever the organism studied; row order is not kept.

Genes (7): COPS4, COPS5, COPS6, COPS7A, COPS8, CSN2, CSN3
Column: Data_Sheet_1.XLSX-Table_S4-CSN-Table_S4_BLASTp_results_of_A_alternata_Z7_proteins_to_the_A_nidulans_CSN_subunits
Caption: Figures S2B,C. All the primers used in this study are listed in Supplementary Table **S1**  Click here for additional data file

Paper: PMC5870056
